Source: Rummagene, which extracts columns of genes from supplementary tables. Genes are given as human symbols even where the study used another organism, and not in the table's order.

Genes (16): ANKRD1, CACNA1C, DES, DMD, DSG2, LMNA, MYH6, MYH7, MYPN, NEXN, PKP2, PRDM16, RBM20, RYR2, SCN5A, TNNT2
Column: 41598_2020_Article_58984.nxml--Gene
Caption: 65 different rare variants in 28 genes were found. Among these 65 rare variants, 4**3**  Pathogenic and likely pathogenic missense variants in Chinese DCM cohort (18 variants)ANKRD1CACNA1CDESDMDDSG2LMNAMYH6MYH7MYPNNEXNPKP2PRDM16RYR2RBM20SCN5ATNNT2

Genes (10): ABCC9, ACTC1, ACTN2, AKAP9, ANKRD1, BAG3, BRAF, CACNA1C, CACNA2D1, CACNB2
Column: 41598_2020_58984_MOESM1_ESM.docx-0-AARS2
Caption: the Cardiomyopathy panel covering the coding exons and splice junctions of 102 genes (Table **S1**)  Supplementary materials

Genes (11): CASQ2, CAV3, CBL, CRYAB, CSRP3, DES, DMD, DSC2, DSG2, DSG3, DSP
Column: 41598_2020_58984_MOESM1_ESM.docx-0-CALR3
Caption: the Cardiomyopathy panel covering the coding exons and splice junctions of 102 genes (Table **S1**)  Supplementary materials

Genes (11): EMD, EYA4, FHOD3, FKTN, GATAD1, GLA, GPD1L, HCN4, ILK, JPH2, JUP
Column: 41598_2020_58984_MOESM1_ESM.docx-0-DTNA
Caption: the Cardiomyopathy panel covering the coding exons and splice junctions of 102 genes (Table **S1**)  Supplementary materials

Genes (11): KCND3, KCNE2, KCNE3, KCNH2, KCNIP2, KCNJ11, KCNJ2, KCNJ5, KCNQ1, KRAS, LAMP2
Column: 41598_2020_58984_MOESM1_ESM.docx-0-KCNE1
Caption: the Cardiomyopathy panel covering the coding exons and splice junctions of 102 genes (Table **S1**)  Supplementary materials

Genes (10): LAMA4, LMNA, MIB1, MYBPC3, MYH6, MYH7, MYL2, MYL3, MYLK2, MYOZ2
Column: 41598_2020_58984_MOESM1_ESM.docx-0-LDB3
Caption: the Cardiomyopathy panel covering the coding exons and splice junctions of 102 genes (Table **S1**)  Supplementary materials

Genes (11): NEXN, NOS3, NRAS, OBSCN, PDLIM3, PKP2, PLN, PRDM16, PRKAG2, PTPN11, RAF1
Column: 41598_2020_58984_MOESM1_ESM.docx-0-MYPN
Caption: the Cardiomyopathy panel covering the coding exons and splice junctions of 102 genes (Table **S1**)  Supplementary materials

Genes (9): RYR2, SCN1B, SCN3B, SCN4B, SCN5A, SCO2, SGCD, SHOC2, SLC25A4
Column: 41598_2020_58984_MOESM1_ESM.docx-0-RBM20
Caption: the Cardiomyopathy panel covering the coding exons and splice junctions of 102 genes (Table **S1**)  Supplementary materials

Genes (10): SOS1, TCAP, TGFB1, TGFB3, TMEM43, TMEM70, TMPO, TNNC1, TNNC2, TNNI3
Column: 41598_2020_58984_MOESM1_ESM.docx-0-SNTA1
Caption: the Cardiomyopathy panel covering the coding exons and splice junctions of 102 genes (Table **S1**)  Supplementary materials

Genes (5): TNNT3, TPM1, TTN, TTR, VCL
Column: 41598_2020_58984_MOESM1_ESM.docx-0-TNNT2
Caption: the Cardiomyopathy panel covering the coding exons and splice junctions of 102 genes (Table **S1**)  Supplementary materials

Genes (28): ACTN2, ADRB1, ANK2, ANKRD1, BAG3, CACNA1C, CBL, DES, DMD, DSG2, DSP, EMD, LMNA, MYBPC3, MYH6, MYH7, MYLK2, MYPN, NEXN, PKP2, PRDM16, RBM20, RYR2, SCN5A, SCO2, TNNT2, TTN, VCL
Column: 41598_2020_58984_MOESM1_ESM.docx-1-Gene
Caption: the Cardiomyopathy panel covering the coding exons and splice junctions of 102 genes (Table **S1**)  Supplementary materials

Paper: PMC7010767
